Source: Rummagene, which extracts columns of genes from supplementary tables. Genes are given as human symbols even where the study used another organism, and not in the table's order.

Genes (40): ACACB, ACKR1, ADAMTS9, ALDH1A2, ANGPTL4, BCL3, BCL6, CCL2, CD93, CRIP1, DENND2A, DNAJA4, EXOG, FAM110D, GPBAR1, GPR4, HAS3, HIF1A, HSPA1A, HSPA1B, HSPH1, ID1, ID3, METTL27, MT1A, MT2A, NOS3, PLEKHF1, RUNX1, SBNO2, SELE, SHROOM3, SLC40A1, SPRY1, SPRY4, SUSD6, TFRC, TPPP3, UAP1, ZNF385D
Column: v1.xml-Table_2-SYMBOL

Genes (9): ADAMTS9, ANGPTL4, CCL2, GPR4, HIF1A, MT1A, MT2A, NOS3, SELE
Column: v1.xml-Table_5-Unnamed_0

Paper: PMC4183453
